Source: Rummagene, which extracts columns of genes from supplementary tables. Genes are given as human symbols even where the study used another organism, and not in the table's order.

Genes (11): MARCHF5 MARCHF9 MARCHF1 MARCHF11 MARCHF10 MARCHF8 MARCHF2 MARCHF7 MARCHF6 MARCHF4 MARCHF3
Column: 13578_2024_Article_1210.nxml-Table_1-Genes

Paper: PMC10926635
